Paper: PMC3390169
Source: Rummagene, which extracts columns of genes from supplementary tables. Genes are given as human symbols even where the study used another organism, and not in the table's order.

Column: 1479-7364-5-1-30.nxml--Gene
Caption: grouped on the basis of sequence homology, genomic architecture and chromosomal location (Table 1) [**4**]  Amino acid sequence homology between human IL proteins, as well as closely related cytokinesIL1BIL1RNIL18IL1F5IL1F6IL1F7IL1F8IL1F9IL1F10IL33γ-chain utilisingIL7IL9IL15IL21TSPLIL4-likeIL4IL5IL13CSF2IL6/12-likeIL11IL12AIL23AIL27AIL31CLCF1CNTFCTF1IL10-likeIL19IL20IL22IL24IL26IL28-likeIL28BIL29IL17-likeIL17BIL17CIL17DIL25IL17F
Genes (55): CLCF1 CNTF CSF1 CSF2 CSF3 CTF1 CXCL8 IFNL1 IFNL2 IFNL3 IL10 IL11 IL12A IL13 IL15 IL16 IL17A IL17B IL17C IL17D IL17F IL18 IL19 IL1A IL1B IL1RN IL2 IL20 IL21 IL22 IL23A IL24 IL25 IL26 IL27 IL3 IL31 IL32 IL33 IL34 IL36A IL36B IL36G IL36RN IL37 IL38 IL4 IL5 IL6 IL7 IL9 LIF OSM TSLP TXLNA

Column: 1479-7364-5-1-30.nxml--IL1-like
Genes (38): CLCF1 CNTF CSF2 CTF1 IFNL1 IFNL3 IL11 IL12A IL13 IL15 IL17B IL17C IL17D IL17F IL18 IL19 IL1B IL1RN IL20 IL21 IL22 IL23A IL24 IL25 IL26 IL27 IL31 IL33 IL36A IL36B IL36G IL36RN IL37 IL38 IL4 IL5 IL7 IL9

Column: 1479-7364-5-1-30.pdf-25-IL12A
Genes (11): IL13 IL15 IL16 IL17A IL17B IL17C IL17D IL17F IL18 IL19 TXLNA

Column: 1479-7364-5-1-30.pdf-40-IL32
Genes (9): CLCF1 CNTF CSF1 CSF2 CSF3 CTF1 IL33 IL34 LIF

Column: 1479-7364-5-1-30.pdf-76-IL4-like
Genes (17): CLCF1 CNTF CSF2 CTF1 IL11 IL12A IL13 IL19 IL20 IL22 IL23A IL24 IL26 IL27 IL31 IL4 IL5
